Paper: PMC9358808
Gene lists read by software from the paper's tables and supplementary files (Rummagene). Names were converted to human gene symbols, whatever the organism studied; row order is not kept.

Column: 12920_2022_Article_1329.nxml--Name
Caption: survival analysis, we obtained 47 IRGs that were significantly associated with survival, of which **1**  Validation of 47 survival associated IRGs in CRCMC1RFABP2MAPTHSPA6GREM1SPP1XCR1CCL15ANGPTL1TNFRSF10CPOMCUCN3F2RL1IL20RACD1AINHBBSLC11A1FGF2COLEC12NTSCST4AGTR1PTH1R
Genes (24): HAMP SCG2 LGR4 IL13RA2 MTNR1A SEMA6D CHP2 OLR1 PGF GRP ULBP3 TGFB2 CCL28 BIRC5 RBP2 ACVRL1 TPM2 TNFRSF19 BMP5 TLR3 CCL21 VIPR1 PGR NRG1

Column: 12920_2022_Article_1329.nxml--Name_1
Genes (23): CST4 FGF2 AGTR1 FABP2 IL20RA ANGPTL1 GREM1 MC1R NTS INHBB SLC11A1 CD1A CCL15 POMC TNFRSF10C F2RL1 SPP1 XCR1 PTH1R UCN3 MAPT COLEC12 HSPA6
